Paper: PMC10624837
Gene lists read by software from the paper's tables and supplementary files (Rummagene). Names were converted to human gene symbols, whatever the organism studied; row order is not kept.

Column: 42003_2023_5500_MOESM6_ESM.xlsx-Figure_4-Control
Caption: charts in the main figures are included in Supplementary Fig. 9 and Supplementary Data **3**  Supplementary Data 3
Genes (12): MT-ATP6, MT-ATP8, MT-CO1, MT-CO2, MT-CO3, MT-ND1, MT-ND2, MT-ND3, MT-ND4, MT-ND5, SDHA, TOMM20
